Source: Rummagene, which extracts columns of genes from supplementary tables. Genes are given as human symbols even where the study used another organism, and not in the table's order.

Genes (5): BBS9, C3, C7, C9, TBL1XR1
Column: e-73-01652.nxml--C
Caption: involvement of hexane-H83A and H83B atoms in the short inter­atomic C⋯H/H⋯C contacts (Table 3 **▸**)  Summary of short interatomic C≡O⋯π contacts (Å, °) in (I) Cg1–Cg4 the ring centroids of the C41–C46, C51–C56, C61–C66 and C71–C76 rings, respectivelyC3C7C9C18C19C20C21

Paper: PMC5683483
